Gene lists read by software from the paper's tables and supplementary files (Rummagene). Names were converted to human gene symbols, whatever the organism studied; row order is not kept.

Genes (15): CRABP1 CRYAB ZFPM2 BRD8 PDIA3 CUL4B UGCG ATP1B1 SMTN ZNF521 ATP6AP2 THBS1 LOX NREP HS6ST2
Column: mmr-11-03-1777.nxml--Unnamed_1
Caption: P57 hBMMSCs. The 10 most upregulated and 10 most downregulated genes are summarized in **Table I**  Ten most upregulated and downregulated genes in cultured late human bone marrow mesenchymal stem cellsGene symbolATP1B1FLJ21144---LOXSMTNZFPM2UGCGCRYABTHBS1ZNF521BRD8HS6ST2CUL4BGRP58ATP6AP2C5orf13CRABP1

Paper: PMC4270342
